Paper: PMC6694630 (part 6 of 7)
Source: Rummagene, which extracts columns of genes from supplementary tables. Genes are given as human symbols even where the study used another organism, and not in the table's order.

Column: 13287_2019_1370_MOESM2_ESM.xlsx-P4-Gene_Symbol
Genes (631): OSR2 TMEM140 CCNB2 HTR2A GCNT4 PDE5A OLFML3 CPZ DKK1 MAP3K1 HLX METRNL CHN1 FUS PTPN22 MUC1 CRLF1 AHNAK2 GNL3 IFIT2 DSG2 DAG1 SYNE3 GLCE FUCA1 DDAH2 FBL CMKLR2 ZNF215 TENM4 CFH GXYLT2 NRP2 HOXB2 IGF1R SAMD9L TEAD2 ADGRD1 PODN RPL17 SYNGR2 MAF PLPP3 EMB TPRG1L HEG1 RHOJ PTK7 BMPR1B VTN EDIL3 MAP3K5 GDF15 ID4 PMAIP1 HSPB7 TEK TK1 SERPINB9 FEZ1 ANKH FMN2 DOK5 ITGA5 FBLN2 CPA4 MILR1 FGL2 TBX3 IGFBP5 SLC1A3 MAP3K4 BAMBI DCBLD1 SCARA5 IFI44 CENPF UBASH3B CEMIP2 LURAP1L SCX SERTAD4 SLC6A6 NOTCH3 CYP2U1 CBL GLIPR2 MEDAG SYT15 H2AC21 NRAS ANGPTL1 NTRK3 APBB1IP SLC27A1 DEPTOR TEAD3 SMURF2 SPOCD1 ALDH1B1 NT5DC2 F2RL2 IGFBP6 FNIP2 LIMCH1 PLEK2 RFX8 GRAMD2B PCYOX1 DDX39A NPR3 FOXD1 MT1A C1orf198 SGMS2 ROBO1 PRR11 VSIR HCN1 ITGB3 NTN4 SERAC1 ARHGAP20 ANO4 ABCC9 SERPINE2 ANTXR2 SPR TMBIM1 KRT19 CXCL5 NMT2 LRCH2 CCN4 SNX9 CAMK2D COL6A3 TGFBR1 ELAPOR2 CLIC3 BST1 ITPR3 CCDC148 DPYSL3 APAF1 TMEM47 ATP2B4 FGF7 HSPA1A RFLNB SERPINB2 RASGRP1 PCDHB4 NR3C2 GREM2 GNG11 SIX4 PITPNC1 SORBS2 CYGB FABP3 MTURN SLC6A15 CRIP1 NLRP10 GATA6 SYPL2 PTBP2 TMEM178B P4HA3 LOXL3 COL8A2 SGIP1 AMPH PRKAA2 ABLIM1 SSRP1 PPP1R14A PDGFC HSPA1B STEAP1 PRR15 COL4A1 FAM20B PPL GALNT12 DOCK10 STEAP2 ANKRD37 NEO1 APCDD1 ENPP4 CTSF CD34 SVEP1 MELTF KCNMA1 CREG1 IGF2BP1 CFD SPTBN1 ITIH5 CAMK1D MBP CCL11 PRELP CUX1 NETO1 SLC39A8 NHSL2 SLC35F2 ICAM1 ZNF610 IGDCC4 ARHGAP29 MFGE8 RNF212 HSPB6 ETV1 TNXB SNX25 ADM COX7A1 SNED1 SECTM1 IFI6 SNRPA STK26 ATP10D FLG TTC9 GRN ABCA6 CCDC34 CYBRD1 EDNRA LCTL EPAS1 PPAT C1orf21 COL10A1 SV2A RGS7BP KRT14 MARCHF4 SBSPON IL1RAPL2 BCHE SRGN SULF1 PARD3B SUPT3H DARS2 ITGA10 NREP PRDM1 PTK2B QPRT SRPX2 MATN3 EFEMP1 NRG1 FKBP11 DCHS1 FOXP2 FMOD CD14 ABCA8 SPHK1 SLC18B1 ABAT COL4A2 KCND2 HOXA9 RDH10 PLXNA2 SOD3 PLEKHA2 PTPN13 C18orf54 MAP6 NIPAL2 CENPV ANKRD30B CAVIN2 ANP32E EMILIN2 SINHCAF COL14A1 NPY4R CRIM1 PTPRG PCDHB13 GPRC5A ARL6IP5 NOX4 PCSK5 CFAP107 CCN5 SLIT3 SMOC2 CRABP2 PLBD2 GTF2E1 APLP2 OXTR GLRX NEDD4 ARL4D PPP1R3C CDH10 PNMA2 XG ECM2 POLH CTSD TSPAN13 HAPLN1 GFRA1 MMP16 DNM1 CEMIP PKP2 ANKRD6 MAGED2 ALPL ABI3BP AKAP12 ITGA6 BRIP1 KCTD16 PCDHB16 IFI44L ALDH2 HSD17B6 MGP DAPK1 COL15A1 SLC44A2 KIF26B AGTR1 NOG F2RL1 PIGZ DMD ITGA8 BMPER TNFRSF11B NCKAP5 ROR1 NET1 STING1 PCOLCE2 BTG3 EDN1 INKA2 PCDH9 ZNF608 SERPINI1 JAG1 ELN EHD3 MYH1 GALNT15 TNFAIP2 MYH2 ZNF93 ENG CDH6 SAMD12 IFIT1 ITGB8 LRIG1 ABCA9 PLSCR4 HS3ST3A1 SLC25A4 C11orf87 SPRY1 RUNX2 OSBPL8 TINAGL1 TMEM119 CAMK2N1 AR FADS3 PDCD4 PTGIS CPNE2 ADAMTS5 UPK1A PAPPA2 TPD52L1 PCDHB3 GPAM FZD2 COMP SLC16A2 CTHRC1 FAM13B RPL4 SFRP4 FERMT1 PMP22 WNT2 CADPS2 MMP3 NCAM2 STMN2 BMP4 DOCK11 NRK TFPI LACC1 MANSC1 INTS6L C8orf88 RAPH1 HNRNPU DEPP1 APCDD1L FZD4 PHACTR2 PODXL STARD5 IDH2 TGFBR3 KIT HAS2 DOCK4 SCMH1 PTX3 ERCC6 C3 LYPD6 LMO7 SSTR1 KNL1 IRS1 CRISPLD2 PLEKHO2 CDK15 THSD7B PLA2G2A ANKRD1 CD200 CACNB4 LTBP1 GPRC5B INAFM2 VCAM1 ADAM19 HS3ST3B1 DLGAP5 PALM BMP6 MSI2 MYOZ2 HSPA4L CSF1 CLEC3B CYP1B1 PDE1C GPSM2 WNT5A LAMA1 ENPP1 EGR2 PCDHB14 ST3GAL5 MFAP5 SLC1A1 USP53 FLRT3 CRYAB NES PCDH18 SORT1 FHOD3 CNKSR2 PDZRN3 SYTL2 CTSK ADIRF PI16 EPHX1 PLAAT3 SPANXC EML4 CHI3L1 PTGES PLAUR VAT1L LYN C2 SGCG ZNF704 CAMK4 STS AOX1 SCN9A SERPINB7 TNC SVIL TXNRD1 RNF180 TNFSF4 CFB ADAMTS1 ZNF280C STOM PPP1R13L ITGA2 CKB INHBA FAABTP SEMA5A TLR4 GUCY1B1 HIC1 MYCT1 FST LPXN NDNF SH2D4A RIMS1 TMTC1 TSPAN3 STARD4 MAMDC2 ACYP2 COBLL1 MME RPL27A FGF9 SMARCC1 PRSS23 RPS2 PDE4DIP RIPOR2 FNDC1 ASAP2 MIF4GD ACTA2 SLC43A2 MGARP MKX NETO2 CXCL12 FRY EPB41L4A NTNG1 CD36 FHL3 TNFRSF9 COLEC12 CYTL1 ADAMTS4 FRRS1 SEMA3C FRMD6 HIBADH TANC2 EBF1 RASA4 FAM161A LBR TWIST2 TBC1D2 ABCA2 EPDR1 CDC50B DRAM1 DCLK1 LRRN4CL CH25H LGALSL MAGED4 MID1 GLYATL2 HEPH SLIT2 GULP1 ARMH4 PDE10A CABLES1 SMAD6 MARCHF2 CDH13 SCARA3 MAGED4B EVI2B TM4SF1 IGF2R HEBP1 CXCL6 CKS2 H3C11 IFIT3 TP53I3 LMBRD1 IL20RB ANXA3 SMYD3 METTL24 BMAL2 PEG10 NLGN1 TPM1 DMPK MMP1 KCND3 POPDC3 INAFM1 PFKP PTGER3 LTBP3 RCAN2 FKBP5 PKD2 IGFBP7 INSYN2B SEMA3D MEST PRICKLE2 PPP2R3A PRUNE2 ADAM10 PTPRQ AVPI1 CD59

Column: 13287_2019_1370_MOESM2_ESM.xlsx-P5-Gene_Symbol
Genes (668): NPR3 MAF H2AC15 GREM2 SPECC1 C1orf53 CYP2U1 HAPLN1 DOCK11 KCND2 MGP CADPS2 AARD TXNRD1 RGS4 GPRC5A ADAM19 MYOZ2 PRG4 RPS2 ENPP4 TTC9 FGF9 MBOAT1 GNA14 SYTL2 RNF11 LPXN CCBE1 LRRN4CL EPGN IFI44 PC PLAAT3 GNG11 TMEM119 TTC13 GPR108 CKB MSI2 STEAP1 NTRK3 ABLIM1 ZNF704 PPP2R3A PCDH9 SFRP2 COLEC12 SMPD1 NBPF20 SLC43A2 IFI44L ADIRF EHD3 SNAI1 SPHK1 MID1 ENPP1 FNDC1 FMN2 EPHX1 INKA2 HEATR5A C3 SPTBN1 PLEKHA2 BST1 MMP1 ANGPTL1 SLC44A2 ANXA3 ABCA6 ADD3 MME ARFGAP1 SYNPO2 STK26 SPOCK1 CPNE2 PCDHB4 CHN1 DKK2 EGR2 GXYLT2 EXOC6B KCNT2 MEGF6 LAMB1 HEPH STMN2 MELTF TSPAN13 FRY AOX1 OSTM1 KLF2 SGCG FLG SIRPA CACNB4 ACAN RGS2 CLEC3B CFB ARHGAP23 SFRP4 PITX2 TEK MYCT1 SOD3 PDLIM1 NT5DC2 QPRT JAG1 ITGBL1 QSOX1 STARD4 ID4 BRIP1 SYT15 HSPB7 CRIP2 RIPOR2 SERAC1 SCN9A EMB DSG2 EFEMP1 NREP MMP9 PLA2G2A AP1S3 TNFRSF11B ITPR3 PTPN22 NCKAP5 MAP3K8 CLIP1 ERBB3 IL15RA GSG1 TJP2 ZDHHC14 DEPTOR MKX ARMH4 TRIM58 RUNX2 FUOM MEST DRP2 CDCA7 BAMBI COMP MAP3K1 PRRX2 PTX3 CSRNP1 FHL3 FAABTP PDE4DIP SORBS2 BCHE QPCT CNKSR2 IDH2 STEAP2 MFAP5 DEPP1 SMYD3 FUCA1 GDF15 ALPL CCN4 TINAGL1 GXYLT1 SLC6A6 SLC18B1 TNIK PKD2 DCLK1 HSPA1A FOXO1 GRAMD2B BMP4 EBF1 GTF2E1 ZNF608 SRPX2 PNMA2 HAS1 NRK STX1B H4C4 PLSCR4 CDH6 MYEOV PTK2B PLPP4 PKP2 GAS1 ADAMTS1 SLC39A8 STS BCAP31 PPP1R14A NETO1 FOSB GULP1 RNF180 CRISPLD2 TMEM178B NCAM2 ADAMTS4 ABCA8 ASAP2 TPM1 PDCD4 MOCOS GUCY1B1 ANKRD30B ABCA9 DAG1 FBLN2 PHACTR2 NCEH1 PDE3A F2RL2 AVPI1 VMP1 SLC35F2 UBE2D4 SUPT3H CLIC3 TGFBR1 PTGES MGARP OLR1 CDH10 CTSK DTD2 KCND3 ARHGAP29 MAMDC2 SLC25A4 LBR COL6A2 TM4SF1 TNFAIP2 ETV1 ST3GAL5 SMURF2 INTS6L FNIP2 MAP6 CD59 H3C13 FST MRTFB DNM1 SAMD9L INHBA NOX4 XG CDC50B SLC12A6 IGFBP4 DDAH2 PRR15 LAMA1 CCDC69 NFE2L1 LXN CCL11 GALNT16 COL15A1 PCDHB13 ABCA2 PCDHB14 ALDH1B1 OXTR PARP8 ANKRD1 NTN4 RAB29 NDNF CAMK1D KIT ASPN ALCAM CENPV MET FMOD C11orf87 ELAPOR2 SLIT2 PAPPA2 FEZ1 COBLL1 IFIT3 ANTXR2 TM7SF3 PIGZ HACD4 SERPINB2 PLEKHO2 MILR1 SECTM1 GALNT12 SINHCAF DKK1 LGALSL CHPF ARSB PRICKLE2 CCNYL1 KIF26B FLRT2 MARCHF4 SERPINB9 NPC1 ECM2 ELFN1 EDIL3 PDIA5 CAVIN2 PMP22 SEMA3C SCARA3 NES PLXNA2 ANGPTL2 IGFBP6 NET1 CTHRC1 PIEZO2 ATF6 CEMIP2 MYH2 TMBIM1 CYP1B1 MINAR1 GPC4 LIMCH1 SGMS2 CPA4 UPK1A PRSS21 ZNF618 ADGRF5 NCOA7 STK32B INAFM1 UST GADD45B PPME1 ITGA2 XYLT1 GABRE PCOLCE2 CD34 PTGIS LRRK2 PIM1 IGF2BP1 HAGH DOCK10 RDH10 CRYAB CLDN1 MAP2K3 KRT14 INSYN2B PDE1A PPL PLCE1 WNT5A PTPRG NEK7 THRB PCDHB16 ANKRD37 NIPA1 SYNE3 COL4A1 P4HA3 LRRC8D CABLES1 RIMS1 AK5 SYPL2 AHNAK2 IL20RA ENC1 SMOC2 CD36 FZD4 IFIT1 BMPER SERTAD4 PODXL ATP9A ZNF93 SLAMF8 EMILIN2 SNRPA CCN5 PRSS23 COL6A3 ZNF280C PRUNE2 MMP3 HLX GPAM CSF1 RHOJ HSPB6 MFGE8 PFKP PLPP3 SAMD12 CSGALNACT1 NTNG1 SERPINB7 METRNL NFE2L3 EMILIN1 RGS10 ALDH2 TSPAN3 MAGED4B FAM20B PPP1R3C HEG1 HES1 PLCL1 FAM180A C1orf198 IL11 PRKAA2 TSHZ3 KCNE4 SERPING1 CXCL5 EFNB3 VAT1L NFIA PLA2G15 ITGA6 TGFBR3 MARCHF2 HSPA4L COL10A1 DOCK4 FNDC10 NIPAL3 NGF STC2 COL14A1 IGFBP5 AGTR1 FAM13B PODN PLXDC2 PRNP NR3C2 BMP6 ACTA2 KCTD16 PCYOX1 AMPH GFRA1 H3C11 SGIP1 HMCN1 DIS3L TGM5 DBP CRLF1 SMAD6 TRAPPC3L INAFM2 RGS7BP IFIT2 SORT1 CYGB SHISA3 SIX4 SMIM3 SLIT3 MEDAG SERPINE2 SLC8B1 SHTN1 TBC1D8B CYTL1 DPYSL3 DPYSL2 DMD MAGED4 IL1A OLFML3 SEMA3D TUFT1 STING1 IL26 DCHS1 CAMK4 TTLL7 RFLNB SBSPON ANKRD6 TPD52L1 PDE10A FNBP1L HIC1 MPP4 LMO7 NALF1 IGF2R IL1RAPL2 SPOCD1 TNC TNFSF4 GALNT13 LRCH2 ITGA10 TSPAN18 BEND7 NHSL2 POLH EDN1 CNKSR3 PARD3B ICMT LACC1 SLC16A2 MT1A SVEP1 KLF4 LRIG1 HAS2 ANKH HTR2A EPB41L4A ATP2B4 STOM TBX3 SOCS5 SRGN GPRC5B ZFP3 BHLHE40 LCTL ADRA2A ADAMTS5 ITGB8 ANK2 FGL2 TTPA USP53 PDGFC AKTIP ZDHHC3 CPNE4 TTYH3 SRPX SLC6A15 COL4A2 CPM MIF4GD PCBP3 RFX8 RASA4 SLC1A3 TLR4 ANO4 TWIST2 CDH13 KCNIP3 SVIL SLC30A1 PI16 PLEK2 HSPA1B ELN MANSC1 PTK7 LYN ENOX1 SSTR1 OSBPL8 EPAS1 CYBRD1 BMAL2 ZFP36L2 ADGRD1 TBC1D2 COX7A1 LURAP1L MAP3K20 PRKX PDE5A LHX8 NLGN1 FHOD3 BRD2 CELF2 HSD3B7 SEMA3F ENG SLCO4C1 H4C13 TANC2 LYPD6 SYNGR2 ADAMTS12 SPRYD3 SAMD9 RASGRP1 HS3ST3A1 SH2D4A EPDR1 CMKLR2 PDZRN3 NRP2 LTBP1 APBB1IP C2CD3 SASH1 PALM GALNT1 HOXB3 ADAMTS15 TMEM43 ROR1 COL11A1 ERCC6 ATP10D NETO2 CDCP1 WNT2 GLRX SEMA5A PEG10 TENM4 FKBP5 PTPRQ DAPK1 PDE1C CEMIP BAALC KRT34 ITGB3 FUS SULF1 EDNRA KCNMA1 PLXDC1 CFH ARHGAP20 FKBP11 PRELP C6orf132 TNXB FRRS1 OSBPL7 AR

Column: 13287_2019_1370_MOESM5_ESM.xlsx-P0-P1-Gene_Symbol; 13287_2019_1370_MOESM9_ESM.xlsx-P0-P1-Gene_Symbol
Caption: passage (P1 vs P0, P2 vs P1, P3 vs P2, P4 vs P3, and P**5**)  Up- and downregulated gene list for ASCs expanded in pHPL between subsequent passages. Complete list of up- and downregulated genes for pHPL-ASCs between subsequent passages (P0 - P1, P1 - P2, P2 - P3, P3 - P4, P4 - P5). This data relates to Fig. 2b. (XLSX 58 kb)
Genes (276): RNASE1 FABP4 SLC9A7 ITGAM CD163 CCL2 FGF10 SKP2 DOCK2 VCAM1 COL14A1 HLA-DPB1 CPXM2 ST8SIA4 IL18 SYK SPP1 MT1X FYB1 RIPOR2 EHD3 TSPAN15 FGD5 SOD2 AOAH THBD GGT5 CXCL5 NCF4 MS4A6A TMEM176B NT5DC2 HPGDS LAPTM5 ACSS3 ABLIM1 APLN PALLD CXCR4 MGP PREX2 GUCY1A1 IL10RA CTHRC1 BCL2A1 TYROBP BMP2 METTL24 FMOD TGM2 CHI3L1 IL33 TREM1 MYCT1 ENTPD1 KDR LY86 SCG2 IGSF6 JAG1 PAG1 CD4 SYNGR2 ATP6V0D2 CPA3 HLA-DRB1 CCR1 CYBB TNFAIP3 POPDC3 TPRG1 PCSK1 KIT FCMR SMPDL3A MAP3K5 DIRAS3 MBOAT2 EVI2B MT1G COL15A1 UCP2 PIK3AP1 TM4SF1 MRC1 POLR3G ITGAX ELOVL4 DEPP1 NCKAP1L ELMO1 COL4A1 LRRC25 HLA-DRB3 FPR3 CD74 CD163L1 CSF2RA PCDHB16 SLC16A10 MYH11 CD37 ALOX5AP BIRC3 ZNF385A CXCL14 CCL13 LGALS9B TPSB2 SVIL PDK4 ARRB2 MPEG1 SLC7A8 LILRA6 CADM3 MMD C1orf162 ISM1 NPL PLA2G7 CD34 IFNE CD84 TOX TENM3 FGF5 GALNT12 FPR1 IL18R1 APCDD1 CD209 CTSS CD93 F13A1 ABCA10 MS4A7 CLEC7A FMO1 EDNRB PPBP ITGA6 LYN NAIP C1QC ZNF727 CPM ANGPTL4 EDNRA RASD1 LCP1 F11R PECAM1 PTPRC CD200 COL4A2 PRG4 AIF1 GALNT5 RNASE6 SLC11A1 SLAMF8 HLA-DPA1 CYGB CLIC6 HLA-DQA1 CHN1 GIMAP7 RAB3B PLEK SRGN LCP2 PDE1B DIPK2B NCF2 HLA-DQA2 NOTCH3 C1QA NTRK2 KYNU GGTA1 GMFG IQGAP2 ABCA1 EMCN MCAM LYZ MMP9 CDH5 VSIG4 IGF1 CSF1R CHL1 TREM2 TNFRSF11B PRELP CXCL8 S100A9 PLVAP SLC6A15 IL33R CD86 RAB39A CD180 TM4SF19 CD14 P2RX7 APOC1 LYVE1 PILRA SIPA1L2 GPNMB STAB1 CD28 ADCYAP1R1 PPP2R3A LUC7L ACP5 TNFRSF1B CXCL16 CCL8 MERTK AQP9 ADAMTS1 SPRY1 FCER1G PFKFB3 RARRES1 SLC37A2 LCE2C LILRB3 VWF RRAGD C5AR1 TLR1 ENPEP RAMP2 GPR65 CYP27A1 CDK15 ECSCR ABCA8 MSR1 OLFM2 CDKN3 BCL6B PLTP GPX3 HLA-DRA HEYL A2M TM4SF18 F2RL2 AOX1 HLA-DRB4 FLT1 HSD11B1 GPR34 MYCBP2 STC1 SFRP4 ICAM1 MGAT4A GPR4 MT1F CMKLR1 RGCC CCDC102B ADGRF5 SPARCL1 FOLR2 PLXNA4 SUSD2 FST CD53 MT1M

Column: 13287_2019_1370_MOESM5_ESM.xlsx-P1-P2-Gene_Symbol
Genes (450): FGF5 ANLN CEMIP RBL1 RBM10 PSMC3IP MCM8 UBASH3B IFIT1 KIFC1 EFNA5 FNDC1 GPC4 FANCA DBF4 PRKAR2B CDC20 ERCC6L RAD51 DMC1 ALDH1A1 OLFM2 CABLES1 H2AC17 XRCC2 FANCM PTGIS TLR4 FMOD ADAMTS5 TMEM176A AOX1 H4C4 TOMM34 TCF19 ESPL1 DLGAP5 CXCL16 CKS2 PPAT RPL39L FERMT1 MMP3 KIF14 RFC3 NSD2 H3C15 HS6ST1 NASP OXCT1 CXCL12 MGP CLSPN TTK KIF18B TFRC HELLS ARHGAP11A FARSB SPC24 HMMR KNSTRN MKI67 PDPN HAT1 BMAL2 POLA2 TK1 KIF2C WDR76 LMNB2 H3C2 PTPRQ GBP4 BRCA1 C2 MASTL PARP2 ATP9A RAD54B H2BC13 APOE TRAPPC3L TMEM150C KIF20B KIF15 MIS18A SUV39H1 KNL1 ADRA2A PCDHB4 OIP5 VCAM1 SLC6A9 DONSON HLA-DRA PODN H2BC15 NUDT15 KIF22 SDF2L1 SULF2 TRANK1 SLC4A4 NFKBIZ NUP107 GINS4 FIRRM CHEK1 PNPO KIF24 SKA3 POLQ LOXL3 RFC2 SGO2 EXOSC8 IGFBP4 CDC25C TSPAN13 TICRR TNFRSF11B ANP32E CDC45 CENPP COL15A1 CCNB2 CIP2A PDGFC MYBL2 MTSS2 CCNE2 H4C13 CSF1 JPT1 DNAJC9 CD163 ARSA CDCA7 CKAP2L SLIT2 TOP2A SPC25 FANCD2 PARPBP BOLA3 H2AC21 MELK PRC1 DARS2 ADARB1 NUP205 SASS6 CEP55 GABRE EPHX1 RRM1 SPAG5 CENPA C1S NEK2 SMC4 UBE2T CPE PDGFD SPRY1 HASPIN FOXM1 EFEMP1 PCLAF CDCA2 SPON1 HSPH1 TFPI2 FANCI ASPN AFG2A CPAP RUMY3 SSX2IP SDC1 ADGRD1 NSUN6 MTHFD1 DNA2 SVEP1 HLA-DRB3 UBE2C DAPK1 EME1 CLIC6 ZWINT H1-5 ZWILCH CELF2 DAAM2 CALCOCO1 NID2 APOLD1 AURKA GINS1 ELN BIRC5 TTF2 PMP22 CKAP5 MCM3 MAD2L1 TMEM176B FST TIMELESS CXCL5 DHRS3 SYNPO2 MCM6 WDHD1 LIG1 GINS2 RRM2 EVI2B TUBB4B CENPK NDC1 BORA ASF1B FMO1 PLK4 C5orf34 EPAS1 MMS22L RTTN KPNA2 KIF23 PRKN SMS GMNN C18orf54 EZH2 MMP24OS ENPP1 CLOCK CEP78 KCND3 CIT CENPN PAICS ACVR2A H2AZ1 IFI44L CTSF SLC25A10 TPRKB EGFL6 SPDL1 APOO FOXD1 HNMT LYZ DEPDC1B CDCA8 GTSE1 NUF2 NUP155 SERPING1 PLK1 GAS2L3 NEIL3 XPNPEP2 H2AC7 OSBPL6 IQGAP3 GGH ADCY3 PRSS23 CPM ADH1B SUV39H2 USP1 E2F7 RPA1 KIF11 BUB1 NLN H2AC14 CCDC34 INCENP ABLIM1 CENPH FBLN1 H2AC4 C3 STIL RAD51AP1 H2BC14 FGF7 TMPO CENPF NETO2 NUCKS1 ECT2 CHAF1A SMOC2 DAB1 CSE1L FIGNL1 KIF4A FAM111B PRIM1 CCNF PCNA RNASEH2A HMGB1 NCAPD3 ORC1 ITGA4 KIF20A SCG5 PLSCR4 MET BRCA2 CLDN23 OMD MCM2 CKAP2 JCHAIN CENPI BRIP1 EPB41L4A ANGPTL2 LPXN MCM5 MCM7 DNMT1 ACKR4 NES RAD54L CHAF1B NCAPG HJURP CCNA2 GPC3 RASA4 UHRF1 MCM4 DIAPH3 ARHGAP11B ATAD2 TYMS CFB PGAP3 H2AC8 MGME1 CFAP69 ZNF704 H2AC13 DTYMK RDH10 FZD4 TACC3 ASPM H3C11 EXO1 HLA-DRB1 RFC5 PBK GEN1 FAM20A ESCO2 MCM10 DMRT2 LMNB1 TPX2 ARHGAP26 H1-1 PRKG2 SFRP4 PTX3 CEP128 NCAPD2 LAMB2 CDK1 C1R H2BC3 ECM2 UBR7 PTGFR CDKN3 CENPE CDT1 CEP152 RFC4 AURKB NDC80 ORC6 TPCN1 SACS NET1 RUMY4 CENPO NUSAP1 SMC2 GPSM2 CCNB1 KNTC1 H3C8 HPRT1 NCAPG2 SLF1 CHI3L1 MEST BLM MYBL1 SACK1D POLA1 JAG1 CPA4 ITIH5 SRBD1 DOCK10 CCN5 REPS2 PRR11 SGO1 FEN1 SHCBP1 BUB1B TIPIN CENPU PSMD2 KCND2 SKA1 DDX39A NCAPH ABCA8 TRIP13 KIF18A ABCA9 FXYD1 NEMP1 PRG4 ABCA6 DTL DEPDC1 PDK4 GDF5 CDC6 COQ3 POP1 MMP16 CENPW

Column: 13287_2019_1370_MOESM5_ESM.xlsx-P2-P3-Gene_Symbol
Genes (19): TPM1 CASS4 PLPP4 NSD3 TENM2 OLFML2B NUCKS1 PTGS1 ENPP2 CLIC6 OR2T34 SULF1 CLIC2 EDIL3 DAB1 SGCG ENC1 COL10A1 HELB

Column: 13287_2019_1370_MOESM9_ESM.xlsx-P0-P2-Gene_Symbol
Caption: to P5 to that of the “original” seeded ASCs (SVF) at P0. For FBS-ASCs, 2**9**  Up- and downregulated gene list for ASCs expanded in pHPL between P0 and subsequent passages. Complete list of up- and downregulated genes for pHPL-ASCs between P0 and subsequent passages (P0 - P1, P0 - P2, P0 - P3, P0 - P4, P0 - P5). This data relates to Fig. 3b. (XLSX 206 kb)
Genes (1244): SKP2 ZNF280D SUSD2 FEN1 AURKA ITGAX GCH1 FKBP14 RIPOR2 HNRNPM EEIG1 CDC6 MYLIP CKAP2 H3C2 OSR1 SPP1 TSLIG3A LYVE1 KRTAP5-4 HSD11B1 RPS2 GALNT5 DCLRE1A LXN UBE2T FGL2 EPAS1 FNDC1 NFKBIZ SPON1 NPC2 NET1 CYRIA TOMM34 PRKAA2 BIRC3 TUBB4B PROS1 USP1 IL6ST LAPTM5 NID2 EMILIN2 SLC6A15 TRAPPC3L MTHFD1 TICRR TTYH2 HLA-DPA1 ZNF215 CDC45 HLA-DRA HLA-DQA1 XPNPEP2 SKA3 MCM10 NCBP1 ELAPOR2 ENPP1 PCMT1 CCL13 GTSE1 LAMB2 C1orf198 DHX9 SERPINB2 WNK4 TM4SF19 KIF2C PSMD2 CMC2 PLA2R1 GALNT13 R3HDM1 CENPH SLIT3 ARHGAP26 CTSL RARRES2 SLC7A8 C5orf34 KIF11 SEMA3D GAA CFD PLPP1 BMPER MMP9 HLA-DPB1 KCND3 NDUFB6 GMNN PDGFRA ZDHHC15 METTL24 SOS1 UBE2C AOX1 FANCI CAMK1D SERPINB9 NDC1 SCARA5 C3 BOLA3 RAB39B OIP5 PCDHB3 NUP188 ACSS3 FUS RASA4 CNTN1 EZH2 SMC1A SERPINB3 SLC27A3 CDH2 OMG H4C13 LDLR CAPN6 CTSF ICAM1 CDCA2 NSD2 IER2 MGME1 OSMR TSEN15 ITGA6 TYROBP PREX2 MTCH2 NSUN6 BTK BMAL2 DCPS STEAP4 NDNF MAP3K5 LILRB5 AQP9 NFIL3 HLA-E CPXM2 INPP4B PRNP RANGAP1 OLFML2A TNFRSF1B F11R SLC43A2 F2RL2 GPR34 MX2 SKA1 MPHOSPH6 H3C15 SCARA3 IL18 UBASH3B ITGA7 ECT2 INTS7 PSME4 CRABP2 ITGB8 ADAP2 TNFAIP6 L2HGDH APBB1IP ASPM RAP1GDS1 TGM2 TPX2 ATAD2 CBLB OTUD1 NCAPG MAOB MAN2B1 PRSS23 CD4 CDO1 LRRC15 CYCS ADCYAP1R1 MTBP ALOX5AP RUVBL2 MAP1B LRRC59 FAM20C SORT1 ESPL1 EXO1 ANKRD29 CEMIP MNAT1 DSG2 DCUN1D5 NOTCH3 RECQL BUB1 CENPN ERCC6L TTF2 FARSB FMO2 PRRX2 FAM20A ABCA8 MRPL39 CENPV CLOCK PTPRG KIAA0586 NCAPH ATP10A LGR4 IGFBP7 TRAP1 RRM1 SLIT2 ATP6V0D2 CD86 HMGA2 NCAPG2 RASGRP3 ZNF727 KDELR3 CXCL9 RAD51 RAB29 DNA2 GINS2 BAALC TRIM6 ACSL5 EPHX1 GINS1 LRRN4CL ZNG1A XRCC2 GTF3A CYB5A SIPA1L2 TMEM140 BNC1 MCM4 LMNB1 TNXB GPNMB PDE5A FCMR STMN1 ZNF385A CENPO ANTXR2 CLIC6 UCP2 MAP3K8 FOLR2 UBA6 HAVCR2 CCN4 DARS2 EFNA5 FRAS1 LY75 VWF CD84 DLGAP5 PSMG1 CPXM1 DCBLD1 SVEP1 PFKP TIMM21 EMCN IL33R F2RL1 MS4A4A PSPH TACC3 FANCD2 SLC35F2 STC1 ELMO1 AOAH CENPP PTPRE CCDC34 FMN1 CHI3L1 INSIG1 FOXD1 TOP2A PDK4 ABCA9 BRCA2 KCND2 STARD4 EEPD1 MMP1 TSPAN13 ANLN PECAM1 ZWILCH CCNB2 AIF1 NUP93 BCL6B LILRA6 CYBB TLR4 ANG TFB1M PCDHB4 H2AC14 TCF7L1 LOXL3 GLYATL2 FAM174B HACD1 C1R PGM5 AADAT EPRS1 G2E3 GBP2 PTGFR LIFR RFC5 ADARB1 PCDHB6 AIFM1 ANGPTL2 PLD3 HERC3 CEBPA NUSAP1 IL6R EPB41L4A TREM2 IGFBP6 ABHD10 SYNE2 CSGALNACT1 MGP CIP2A THBD CD163L1 H3C8 ARHGAP11A GPSM2 MCM5 HOMER1 PEG10 OLFML2B DSP NAP1L3 FOXM1 MCM2 CENPW EGFL6 FMOD NUCKS1 APCDD1L DDIAS POLR3G MT1A ADGRF5 GPAM PCDH18 NEIL3 NRG1 BST1 EPG5 C1orf162 RAB3B NT5DC2 GGH PDGFC PTPN14 DOCK10 TPRG1 SLAMF8 H2BC15 ACAT2 DDAH1 RCC1 SLC11A1 TNMD FYB1 AADAC TFPI PLCB4 PLEK PUS7L IPO11 TNFRSF9 BCL2 KCNA1 MYBL2 RETREG1 CD93 DAPK1 C1QA RNASE1 APOLD1 RBL1 NCF2 MIS18BP1 APOD PLEKHO2 CENPF EDIL3 CDC7 IL18R1 KIF4A DKK2 NEK2 PODN ITIH5 HPRT1 IL33 PARP1 NCKAP1L TM6SF2 MFGE8 F13A1 ARHGEF28 CYGB CCDC102B COL10A1 SLC38A4 ILF3 KYNU MSR1 ACP5 MCM7 ARHGAP11B RTN4IP1 SFRP4 EFEMP1 FGF7 CPQ OSBPL6 TIMELESS PMP22 CACNB4 DTL SPRY1 SLC43A3 EVA1C TESK2 GNG11 SMS PSMD14 ABCA10 CEP55 CH25H HCK RAD51AP1 CENPM TOPBP1 RADX GATA6 PCDH9 HJURP MELK SNX7 TYMS SACK1D FAM43A POLA2 BORA SLC9A7 P3H2 UHRF1 RAB39A JAM2 APOC1 CNTFR VCAN BRIP1 VSIG4 ATIC H1-5 VNN1 MBOAT2 GMFG ATP8B4 PSMD11 LPXN SCG5 RIPK3 HUNK CTSD PAMR1 COL4A2 APLN PRUNE2 ORC3 CXCL8 DCLK1 SDC1 TNFAIP3 PDE4DIP CERS6 SDF2L1 REPS2 SYNGR2 CPM TPSB2 NCAPD3 H2AC21 FGF5 H2AC17 JHY EZR CYP7B1 IGSF6 OLFM2 RPP40 MERTK FPR3 SPARCL1 PAG1 FANCB CFB H2AC7 SCN8A CSTF3 GEN1 ICAM2 HEYL CLEC7A CFAP69 PBK BMPR1B ATP9A UCHL3 ARNT2 SMPDL3A PLEKHG1 APCDD1 ASPA PRIM2 PLIN2 CCL8 SNED1 PLA2G2A TENM4 HELLS PLSCR4 MSH5 SGO2 FCGRT CSF1R FUCA1 SLC18B1 TMEM150C C6orf62 KPNA2 KNL1 KLHL4 COL14A1 DNMT1 HOXB2 GLDN ITGA8 KIF18A TRIP13 IFNGR1 CKAP2L H2AC15 SLC40A1 GPR183 GDF15 TBC1D8 PAICS H3C11 PARP2 RCAN3 TANGO6 LRRC25 STC2 CD209 IRF1 RARRES1 SLC43A1 NUDT15 CFLAR LBP DZIP3 PDPN PLXNA4 CEP128 CHAF1A TGFBR3 CCN5 PIK3AP1 SEMA7A FANCA TRANK1 RUMY3 ST8SIA4 C2 BIRC5 CTPS1 PRG4 JPT1 FILIP1 JAG1 CDCA8 TSPAN9 NEDD4L LILRB3 CCNA2 FST PSMC3IP VCAM1 EIF5AL1 CENPA KNSTRN SUCNR1 RASGRP1 ARSA HLA-DRB3 NUP205 RXFP1 GUCY1A1 CAD OGN WDR76 GXYLT2 SLC39A8 GPRC5B CABLES1 RANBP6 PRPS1 RIPOR3 SLC16A4 SV2A LRRC40 ACKR1 KIF24 FZD2 INA VSTM4 DBF4 SMC4 ROR1 ADAMTS1 SKIL CD180 XPO4 P4HA3 GLIPR2 TES GFRA1 FHOD3 PGM3 FLT1 MMP16 RAD54B TPM1 LIG1 SNX9 DDX39A PRIM1 RHOD GRN SOD2 HIC1 ASF1A LSM4 TM6SF1 GPX3 GBP4 H2AC13 ISM1 ESCO2 HMMR SYNE3 EME1 ARID5A PRKG2 PTH1R TTK TMEM176B ACVR2A JUP OAS1 GLI1 GTF3C6 SDHAF3 TNFAIP2 GPC3 TM4SF18 DUSP6 ANGPTL4 SLCO2B1 ULBP3 PSAP FGF10 C1S HACD2 FIRRM C7 SVIL LMNB2 REV3L FRMPD4 NUP155 CPED1 CHEK1 LVRN NPL CILP LITAF MT1F SNX29 PILRA CPE MYH11 ECM2 GLMN TPCN1 CHRDL1 PTGIS PLA2G7 PLVAP H3-7 GEM EVI2B TIPIN MELTF GALNT12 MTARC2 CD53 FGF2 BST2 PLEK2 PRELP ITGAM ECSCR PDGFRL LRP10 SPC25 FBLN1 GAS2L3 TGFBI NES IGFBP4 LYZ CD163 F3 CD34 TNFRSF11B PDGFD PCNA MID1 SLCO3A1 DRAM1 FMO1 PDSS2 IFITM1 POLA1 STEAP3 PPP2R3A PDE3A SAMHD1 HNMT H2BC3 GNPNAT1 TK1 HMGB3 JUN SNX18 SYNPO2 LGALS9B EHD3 STEAP2 LRRC17 CPAP C1QB VANGL2 CKS2 P2RX7 PIK3CG CTSO TANC2 TNFSF10 E2F7 RSPRY1 PTPRC N4BP2L1 DHRS3 GOPC MKI67 CIT GSTM5 HNRNPA2B1 ALYREF SSR3 ELN FGD5 CENPI RFC3 ENTPD1 RPA3 GUCY1B1 ABCC3 IQGAP2 CPA3 POGLUT2 OSR2 AURKB LY86 DIAPH3 RDH10 CEP97 CARD6 LMOD1 CCDC146 ANGPT2 HPGDS CD36 GEMIN2 SMYD3 HLA-DRB1 SACS MYCBP2 PLN NUP107 GDF5 GPR180 RNASE6 YME1L1 SEMA6B ARHGAP6 ADRA2A DOCK5 USP13 IGSF10 LCP2 SPAG5 ADH1B DAB1 COX7B CDH5 ANP32E CCL3L3 CTH AGTR1 ALDH1A1 ADCY3 EXOSC8 H3C7 USP53 FMO4 CDC20 PTGES DLX3 SLITRK2 SLC4A4 SPIN4 GCNT4 H2AC4 CES1 TMEM35B SANBR CDK15 SIX4 CSF1 MT1G SPDL1 TMEM86A FRY RAMP2 SHCBP1 MMP3 WNT5A MCM8 HLA-DRB4 MMD SYNCRIP CMKLR1 IFI30 RSPO3 CYP1B1 CHAF1B CSE1L PRKCA PRC1 SULF2 ABCA6 DSCC1 CYP19A1 NUF2 SRPX CDCA7L PLOD2 BUB1B PLA2G5 ZFP36 DTYMK NATD1 FABP4 TAF1D OSGEPL1 IQGAP3 CRYZ HAS2 MAD2L1 CELF2 LYN ORC6 EBF1 TSPAN18 C1QBP DEPDC1B GPC4 MLLT11 RRAGD ABCA1 NCF4 EPHB2 MEST INSYN2B ADAMTS7 CXCL14 SFRP2 STING1 SRBD1 SERPINE2 MS4A7 CHAC2 IL1R1 SELENOP PCLAF WDHD1 PON3 IBTK SGCD ZNF608 PALM SNRPD1 KIF14 KIF15 TMPO FAXDC2 MICAL2 GLRB DSN1 CXCR4 DKK1 PSMA3 UBL3 ACE TIMM50 CENPK FTSJ1 MYBL1 FANCM SLC16A10 RASD1 OLFML1 NCAPD2 CCDC69 CDA SASS6 SSX2IP CCL2 KIF20B KLF11 RRM2 KIF23 SLF1 CTHRC1 BLM CALCOCO1 HS3ST3A1 PPL OXCT1 PCDHB16 SMOC2 MGAT4A MYCT1 MAF PDE10A APOO ZWINT PARPBP CADM3 GLIS3 BEND6 TMEM176A MCM6 SRSF1 PCSK5 DACT1 DAPK2 RNASEH2A C1QC STOM OSBPL3 PPBP H2BC14 PFKFB3 FCER1G FIGNL1 NINJ1 CENPE CD14 AMOT BMP2 SLC8A1 FXYD1 NLN PCDHB14 KIT CYBRD1 NFXL1 LRRK2 CCR1 KIF20A IL10RA IL15RA NPR3 CENPU PTX3 ATP1B1 MMP19 INCENP TENM3 HSD17B11 CAMK4 FZD4 SEC16B SLC25A10 AUH CD37 CHL1 CXCL16 PPIP5K1 VRK1 POLQ ASF1B CD28 SERPING1 TNIP3 SEC11C PCED1A AOC3 COL21A1 H2AZ1 MRPL35 IFIT3 DIRAS3 MPHOSPH9 SLC27A2 POPDC3 KIFC1 H1-1 LCP1 DPYD PCDHB15 CPZ NTN4 PCSK1 STAB1 ZCCHC24 CDC25C CSF2RA KNTC1 CLEC2B KCNJ15 CENPL YEATS4 BMP4 PLK4 PRXL2C SCG2 STIL C5AR1 PFN2 SHC2 CFL2 BTG2 SPC24 RUMY4 GHR ZNF704 SOCS3 CDH13 UBR7 ALKBH8 CD74 SLC19A3 MATN3 MPEG1 GPR137B TCF19 PLK1 SELENOI INSR H2AC8 KIF22 NDC80 CNTNAP1 HASPIN PMAIP1 INTS13 AQP1 MAOA RCAN1 P2RX4 DCBLD2 CLU PLXNC1 IFI6 APOE MCM3 MS4A6A ACKR4 COQ3 ACVRL1 HSPH1 NAIP SKA2 KDR TC2N NTRK2 CLSPN CXCL12 SEC61G COL15A1 CYP27A1 ELOVL4 MET NCR3LG1 LGALS9 CPA4 DIPK2B GINS4 ABLIM1 RFC4 CDK1 IL6 EDNRB DEPDC1 CD200 F2R SRGN FBP1 CCNB1 NETO1 CREBRF XTBD1 PRDM1 SFXN2 PLBD1 ZFP69B CDCA7 SLC46A3 PPP1R3C C18orf54 GNB4 HMGB1 SMC2 HSPA14 STRAP PDE1B GGT5 COL4A1 RPL22L1 ADGRD1 MRC1 CD68 PLTP PLAAT5 PTGER3 CLDN11 PPAT ABI3BP ENPEP MDK RUBCNL SOD3 SGO1 C1QTNF1 CTSS CCNF TOX LGI2 ADGRG6 MAN1C1 DONSON CEP78 FERMT1 NETO2 ELP1 TNFSF13 CFH HLA-DQA2 TFPI2 MIPEP MIS18A PALLD CRYAB MARK1 DEPP1 MEDAG ADAMTS5 MSTO1 C1RL MMS22L IGF1 EVA1A TMT1A MTSS2 SLC38A5 UCK2 NCAM2 GAB2 A2M MCTS2 PRR11 S100A9 MARCHF3 POLE2 TREM1 INHBA IL2RG PDIA4 PLAAT4 NASP KCNK2

Column: 13287_2019_1370_MOESM9_ESM.xlsx-P0-P3-Gene_Symbol
Genes (840): GNG11 MAMLD1 YME1L1 PCDHB4 PLK2 SORBS1 PCSK5 TENM2 STARD4 TREM2 ADAMTS7 MMP19 MMD AOX1 DCBLD1 TLR3 SLAMF7 GCH1 UCK2 MRPL22 LRRC32 PTGS2 ANG PSPH KYNU CYRIA NSUN6 LRRC17 B3GALT2 PDE3A CD84 RAB3B SPRY2 CAVIN4 B3GNT2 CFB DRAM1 ADGRD1 PAM PPME1 FAM20C KCNMA1 GLRB OSR1 WWC2 LBP KCNJ15 FTSJ1 MAOA SLC27A3 TYROBP ABLIM1 SLC9A9 IGFBP6 JUN HPGDS PPIAL4A BMP4 ATP10A COL4A1 BCL2 DTNA NPL EVA1C TESK2 ZNF385A EPAS1 LANCL2 LRRN4CL FGD5 NFIL3 PLN SERTAD4 AOAH SERPINB9 PMAIP1 IL33 GNB4 CREG1 UCHL1 PRNP TSPAN11 ZFP69B C1QTNF1 ANKRD29 C1orf162 CD36 IGF1 NFKBIA SLC4A4 POPDC3 SCG2 ADGRG6 FRMPD4 AK5 PLEK PDCD4 CYP7B1 CD28 IGF2R ENG TPM1 PER1 MRPL24 SYNPO2 ABCC2 F3 PTPRC LAMA4 LILRA6 SLC40A1 PCDHB15 OR10J5 LGR4 SNX18 PCDHB16 LVRN GALNT5 PDGFC APOC1 OPCML FCMR BMPER PLCB4 ZFP36 TSEN15 BMP2 SYNE3 NCF4 PCSK1 INHBA SAMHD1 ZNF704 CTSL ABI3BP ARHGAP42 ITGB8 RUBCNL ACSL1 INTS7 CCL2 ATP6V0D2 FGD4 LITAF LGALS9B SLC16A10 SLC38A4 ACP5 SMOC2 PCED1A KDSR GBP4 FXYD1 APCDD1 DIAPH3 SELENOP TMEM140 ADAMTS15 CD163L1 ADCYAP1R1 HPSE CXCL12 STAB1 EDNRB FYB1 ALDH1B1 SCN8A JUP BTG2 MED13L MGP SRPX APLN USP53 SERPING1 FABP4 CHN1 ITGAX ADAP2 TMEM37 SGCD IL34 SIPA1L1 MYCBP2 KCND2 PRG4 CCZ1 PAMR1 FST SOCS3 EVI2B CCN4 AIF1 CYBB F2R ASPA ADAMTS1 CMC2 CCL8 VWF COL8A1 CAPN3 EPSTI1 EHD3 EGFL6 GAB1 HLA-DRB3 HLA-DQA1 MITF IQGAP2 TRIM59 HPD CPD PM20D2 MME VSIG4 RSPO3 CABLES1 CENPN FAM25A FUCA1 INPP4B EPB41L4A FCER1G DCLK1 AADAT ADAMTS6 CSGALNACT1 LPCAT3 PECAM1 GPC4 CARD6 PDLIM7 PCDHB3 CPA3 GHR CD180 FHOD3 CD68 TNFRSF9 CCR1 OMG RAI2 IRF2 STS CD163 DAB1 PLOD2 KDELR3 SERPINB3 INSYN2B IL10RB PCDH18 SSX2IP XPNPEP2 FMO2 KCNH1 SUSD2 GPR180 ZNF727 MN1 DSP CXCL16 TRAPPC3L ITGA7 BTK TNFAIP2 DGKI MICAL2 NPC1 CPM IFI30 OSMR NMI MMP16 AMOT TRANK1 CD93 CDC50B SYNGR2 ARMCX4 IGFBP4 IL6 CXCL9 PDGFD RIPOR3 HLA-DRB1 KCNQ3 HUNK JHY LGALS9 FNDC1 AVEN PLTP GUCY1B1 REV3L EEPD1 PCDHB6 PRPS1 OLFML2B PMP22 RXFP1 PLPPR4 SOD2 GPR183 PALM STEAP4 GLYATL2 ATP8B4 SNED1 SKIL TOX TMEM45A TMT1A LACC1 PTH1R TC2N CES1 TNFAIP6 TRIM6 FZD2 ADAMTS5 CTSS GAS1 OLFM2 MAF PLD1 LGI2 IL18 MAP3K5 PPARG TEK TMEM35B ACKR4 DSC2 CYP27A1 MERTK ISM1 KCND3 HEYL PGM5 GALNT16 ELMO1 FZD1 TNFRSF11B BCL6B GLI1 INSR SIX4 SNX9 C1QA TTYH2 CACNB4 FGL2 PIK3AP1 SHC2 HS3ST3A1 FGF7 FPR3 PALLD P4HA3 ZCCHC24 HLA-E EPHX1 ST6GALNAC2 EMCN PTPN14 STOM PPP1R3C PLVAP GFRA1 IFITM1 BRIP1 TGFBI TM4SF18 HOXB2 MBNL3 F13A1 FRAS1 PRKCA GPNMB DDAH1 PFDN2 FGF5 IFIT3 TM4SF19 SCUBE3 ZNF229 COL21A1 ECSCR DLL4 NTN4 PDE10A TMEM86A ENPP2 NEK7 TREM1 FAXDC2 CFAP69 NTM MED8 CRAT TENM3 ITGA8 ANGPTL2 DAPK1 PDE4DIP PLXNC1 EBF1 AQP9 HSPA13 A2M SMN1 SSH3 OSBPL6 MGAT4A RNASE1 PHTF2 TENM4 FOXD1 SPON1 C1R VIT TMPO CTHRC1 PPP2R3A GALNT10 RASD1 EZR TSPAN15 MAOB SEMA7A FCGR2A NOTCH3 CDH5 ACSL5 MANSC1 LYN CYP19A1 CCN5 MS4A7 IFI6 GIMAP7 GGT5 WNT2 ZCCHC2 NTRK2 PAG1 CPZ SLC9A7 CLEC7A IL15RA ADH1B PRXL2C LYZ PDK4 AUH PLSCR4 C1QC PLPP1 IL33R NPC2 MLLT11 CLIC2 AVPR1A PTX3 CCDC102B SLCO3A1 LY86 HEY1 STON2 CLCA2 HLA-DPA1 SNX10 ARHGAP17 RETREG1 RIPOR2 MAP1B DUSP1 MT1M C1orf21 C5AR1 DCLK2 SLC43A2 TNFSF13 RAP1GDS1 SLC37A2 CEBPA SNX29 CD14 PRELP MAN1C1 NR4A3 DHRS7B CHL1 PLA2G5 SLCO2B1 GEM PFKFB3 HOMER1 DACT1 MEF2C IGF2BP1 SPP1 APBB1IP C2 PLA2G2A MPEG1 PDE1B CPXM1 PCDH9 TCF7L1 MEST FMOD GPX3 KLF9 WNK4 CFL2 CHI3L1 CLIC6 MYLIP SFRP4 LIFR IL13RA1 HLA-DRB4 ICAM2 TNFAIP3 LY75 PTGES MARCHF3 RCAN3 HSD17B11 MS4A6A ATP2B4 GDF15 GAB2 CYGB SKP2 ZFP36L2 APCDD1L PRG2 CDH2 CEMIP TRAF3IP2 CD74 LRRC25 SLC12A7 SDC1 NRG1 TMEM150C TMEM176A ABCC3 SEC61G FMO4 CSF1 GMFG COL15A1 ELN SLC38A1 LYVE1 CFH SPIN4 SCG5 GPRC5B CXCR4 RASGRP1 FOSB CASS4 WNT5A GDF5 CLEC2B NEDD4L NAV3 ENPEP COL10A1 PLEKHA2 SLC19A3 ADGRF5 PLXDC1 SYNE2 ENPP4 ITGAM MRC1 DEPP1 THAP3 BMPR1B SRGN ATP9A NID1 BIN2 SORT1 CLU PTGIS GLDN MSR1 TMEM176B EPG5 REPS2 CD53 HSD11B1 IFIH1 TGFBR3 MT1G STEAP2 PLAAT4 CAPN6 SLC7A8 IFIT2 ZNF423 GATA6 KIT MARK1 CD200 FLT1 ARID5A OAS2 IL10 HLA-DPB1 PCOLCE2 EFNA5 FZD4 TPRG1 PLIN2 SOD3 CSRP2 IL1R1 DRP2 DOCK10 TSLIG3A CSF1R NUAK1 CLTCL1 ITIH5 SMPDL3A SMYD3 LGALSL ABCA10 MT1F PLEKHG1 PROS1 ZDHHC15 TPCN1 ABCA1 KREMEN1 KCNA6 PLPP4 C1QB RAMP2 BCL3 SEMA4A F2RL2 GM2A CRIM1 LCP1 OAS1 LILRB3 SYK AADAC SDK1 GDF6 ARRB2 C1RL PRUNE2 ABCA8 NT5DC2 PPBP MATN3 SMPD1 STING1 CYB5A ZNF671 TNXB HCK DIPK2B C18orf54 PFKP FGF10 KCNK2 CDON CCND2 PTPRG FAM174B CADM3 P2RX7 GALNT12 IGSF6 SECTM1 ADM SLC27A2 SIPA1L2 SLC2A1 VCAM1 FBLN1 RARRES1 BNC1 CD4 CAMK1D PREX2 COL4A2 STC2 RNASE6 PILRA FGF2 ATP1B1 OTUD1 ST8SIA4 RAB39B ARHGAP6 TPSB2 MTSS2 HLA-DQA2 HS2ST1 MEDAG CDH13 GUCY1A1 GPR34 PPL STARD13 PCDHB14 ACE CBLB CAP2 PDGFRA NAIP CRYAB LRRK2 ARHGAP20 TLR1 ANKLE2 MYCT1 PLXNA4 IFNGR1 SLC11A1 CXCL8 MYH11 ICAM1 BCL2A1 ANGPT2 PSMD2 ARNT2 PLBD1 KDR MNAT1 CNTN1 NET1 IL6ST UBL3 LMO3 C3 ADCY3 NRN1 FOLR2 NCF2 TAPBPL CLMN CENPV TANGO6 CCDC69 SVIL SPRY1 VSTM4 CPA4 TNFRSF1B GLIS3 CA11 GPAM MX2 SVEP1 CDK15 EMILIN2 CCL13 FAM20A NCKAP1L LOXL3 ANTXR2 IGSF10 GLIPR2 MELTF MAP3K8 PLA2G7 NAMPT ELAPOR2 CMKLR1 PTGER3 NETO1 PLPP3 MBOAT2 NPR3 CD37 CFD HLA-DRA ABCA9 APOE PDGFRL CD86 FMO1 LAPTM5 TNMD CHRDL1 SGCG ALDH1A1 LILRB5 SOS1 STARD5 EVI2A CELF2 SLAMF6 LOXL2 PON3 INPP5D ABCA6 DTD1 PKIG IL13RA2 BST2 JAG1 TMEM171 FILIP1 SPARCL1 IL18R1 SLC39A8 CSF2RA NID2 KCNA1 F11R TMTC1 CXCL14 TBC1D8 CD209 TM4SF1 SUCNR1 PTGFR TFPI LCP2 CD34 PRRX2 APOD THBD OSR2 GPC3
